Paper: PMC10805227
Source: Rummagene, which extracts columns of genes from supplementary tables. Genes are given as human symbols even where the study used another organism, and not in the table's order.

Column: fonc-13-1322421.nxml-Table_1-mRNAs_lncRNAs
Genes (5): ANGPT2, PDGFA, MMP2, GAPDH, MMP7

Column: Table_1.xlsx-Table_S1-Supplementary_Table_S1_The_19_mRNAs_related_to_cuproptosis
Genes (19): NFE2L2, SLC31A1, LIAS, FDX1, GLS, DBT, LIPT2, ATP7A, DLAT, DLD, PDHA1, LIPT1, DLST, MTF1, PDHB, GCSH, NLRP3, CDKN2A, ATP7B
